Source: Rummagene, which extracts columns of genes from supplementary tables. Genes are given as human symbols even where the study used another organism, and not in the table's order.

Genes (6): COL4A2, IGFBP3, NID2, S100A10, TM4SF1, VCAN
Column: 1477-7827-3-1.nxml--Transcripts
Caption: the normal and adhesion fibroblast are the function of these factors (Figure 3 and **4**)  Expression profiles of genes in the adhesion vs. normal peritoneal fibroblasts and the effects of TGF-β1 or hypoxia on the expression level of genes in the normal peritoneal fibroblastsCOL4A2S100A10NID2TM4SF1CSPG2IGFBP3hMT-Ie

Paper: PMC548295
